Paper: PMC10245467 (part 4 of 4)
Source: Rummagene, which extracts columns of genes from supplementary tables. Genes are given as human symbols even where the study used another organism, and not in the table's order.

Column: mmc3.pdf-213-ACTL10
Genes (51): ACAD11 ANGEL1 ANXA8 ARL4D ATP5MF BCAS3 BNIP3L CLCF1 CLVS1 COMMD10 COMMD2 CXXC1 FHL2 GCC2 GP6 GPR87 GSDMA HEXIM1 KRTAP2-4 LCORL LGALS7B LONRF1 LSM12 MAPK4 MYO1C NKAPL NLE1 OR10V1 PARP16 PCSK7 PDCD7 PDLIM7 PHOSPHO1 PNKP POGLUT3 RAB9A RBM38 RNF157 RNF170 SCRT1 SELENOM SNAPC4 SV2C TECTA THUMPD2 TIPARP TMEM184B TMEM244 TRMT61A VGLL4 ZNF440

Column: mmc3.pdf-214-ARHGEF6
Genes (49): ANXA6 ATG9B ATPAF2 BCAT2 CARD9 CCER1 CD40 CENPT CIMAP1D COQ6 CTH CXCL1 CXorf58 DAW1 DPF2 FIS1 FNTA FXYD4 GGT5 H2AC21 HNRNPCL3 HOXA2 IFITM2 IGBP1 IGF2R IL27RA KLHL24 LAMTOR5 LONP2 MDFIC MIER1 NOP2 PCID2 PELI1 PIGM PSMG1 PTGS1 RHEB RIPOR2 SBSPON SOHLH2 TDP1 TGM3 TLX3 TPRKB TRAPPC1 USP20 YJU2 ZCCHC4

Column: mmc3.pdf-215-ENTPD2
Genes (51): AIDA ALPK3 ANKS3 ASNSD1 C15orf62 CDC73 CDH7 CFH COG3 DNASE1L3 EPHX1 FGF10 GLDC GNPTAB HCFC1 HIP1R HMGCS2 HNRNPA1 HS2ST1 INPP1 LRR1 LUM MANF MCTP2 MTMR3 NDUFAF7 NFIA NUP160 OTUD1 PHB1 PI3 PIGR PROSER2 RBM47 RBM4B RNF183 RNPEPL1 RTCA RWDD2A SMAD4 SPG21 SPMIP8 SYT13 TAMALIN TJP3 TM9SF4 UBE2I WNT10A XPO1 ZNF140 ZNF529

Column: mmc3.pdf-216-MTERF3
Genes (51): ACADVL BCAS2 BCL11A BRD4 C1QA CAPN3 CCDC83 CD96 CRIPT DHRS11 DNAH1 EMD ENDOD1 ENTHD1 FMC1 GOLGA8A H1-10 ICAM2 IDE KIF20A KMO LAT2 LPCAT4 LRRN1 MAFF MAP3K14 MARCHF8 MCOLN2 METTL26 MRPL39 NCF4 NPFFR2 OR6C76 PCBP1 PGA3 PLOD1 PNMA1 PRKAG3 SHMT2 SLC41A1 SLX1A TCP1 TMED9 TMEM254 TMEM59 TTC8 UBL4A VN1R5 ZMIZ2 ZNF219 ZNF827

Column: mmc3.pdf-217-NOL11
Genes (51): ARHGEF35 ARK2C AUH BBS5 BKGD CBX4 CCDC117 CPN1 CSTF1 DAB2IP DCAF13 DESI1 DUS3L ELP6 FPR3 GTF3C5 MAD2L2 MAP2K4 NCK1 NMRAL1 NPC1 NUBPL OR1C1 OR4K3 PCNP PDE6G PKN2 POTEG PTPRC RAP1B RASA4 RASSF2 RICTOR RPA3 RPS15A RUNX3 RYBP SCN2B SEC62 SERTAD1 SLC10A2 SLC44A5 SRD5A1 STMN2 STRADB THAP4 UBE2V1 UBXN8 WDR47 ZBTB10 ZFP57

Column: mmc3.pdf-218-RECQL
Genes (51): ACOT4 AKR7A3 ARHGDIG ATMIN CARM1 CCL4L1 CDC23 CHMP4C CNTNAP5 CSTA DCUN1D4 DNAJC15 ELN FANCM FERMT2 GLOD4 GNL3 HACD4 HMG20A IFT52 IL1RAP IL24 IL6ST IZUMO4 JMJD7 KRTAP23-1 LRP3 NEO1 NOA1 NPM3 NPY4R NR2F2 NWD1 NXPE4 PBX4 PDHA1 PRNP RNF122 SEC63 SERPINA12 SESTD1 SKA1 SLC35F4 SMARCD1 SORBS3 SUPT6H TAS2R45 VSIG2 ZFPM2 ZIC5 ZNF451

Column: mmc3.pdf-219-OR5A2
Genes (50): ALAD ANTXRL ARPC1B ARPP19 ASB3 B3GALNT1 C11orf58 C19orf12 CASP1 CRYGB DCAF10 DCAF15 DGCR8 EPHA8 GARIN5B GGCX GSTA1 GSTA3 HGSNAT HNRNPH1 HNRNPR HS3ST3A1 IL18 KCNQ1 KCTD3 LMAN2 LRIF1 MED19 MRPS26 MYO5B NINL NSF OR8K1 PAX3 PIGG PLCB2 PRAMEF18 RAB4A RARS2 RNF14 SEPTIN4 SETD6 SYT5 TBC1D25 TCP11L2 TM2D2 TOP1 VIPAS39 ZNF560 ZZEF1

Column: mmc3.pdf-220-CYB5R4
Genes (49): ADORA1 AKAP10 ANKRD16 ANKRD23 ATP6V0C BMP10 BRI3BP BTBD7 C10orf62 C2orf15 CAMK2A CDC20 CFAP90 CHRDL2 CREBZF DALRD3 DENND10 DPM2 DPP9 EDEM3 ELF4 FUZ G2E3 GRAMD1A GRK2 HNRNPDL IL12RB1 KCNH5 KIAA0930 KIF14 LDLRAD2 MICU1 MTA1 NT5DC1 PMPCB PSMB1 PTDSS1 SERPINA6 SLC13A3 SOCS2 SSTR1 TBC1D15 TOR1AIP2 TRAP1 TRIM26 ZNF653 ZNF679 ZNF780B ZNF782

Column: mmc3.pdf-221-APOA5
Genes (51): AP5Z1 ARID1B ATP5MG BBLN CAMLG CCT4 CD48 CDH5 COL6A3 COX4I2 CYTH4 EID2 EVA1B FNDC9 FOXD4L4 G6PC2 GPATCH3 GRIPAP1 H2BC10 JRKL KIAA1549 KRTAP10-12 KRTCAP2 LDB1 LILRB4 LRP11 LRRC37A2 LTA4H MAP3K20 MASP1 MRPS18B NFKB2 NPTX2 OSBPL1A PRSS38 RAD50 SCAF8 SCML4 SCRG1 SETD3 SIAH1 SIGLEC9 SLC12A4 SPATS1 TEP1 TPD52L2 TRAPPC2L TSEN2 UXT XIRP1 ZNF606

Column: mmc3.pdf-222-SMTN
Genes (51): ADPRHL1 APBB1IP ARHGAP31 ASH1L CCDC18 CHST12 CLNS1A CPNE1 CYBA DHX36 DMAP1 DOLPP1 FAM135B GGT6 GNLY GSTM4 H2AC17 HGD IL22RA2 JAGN1 KCNN3 KIAA1586 MRPS11 MTHFD1 NDUFB2 NEB NQO1 OPN1MW3 OR10Z1 OR6C4 ORMDL1 PIK3CD PPIF PSPH PXDC1 RAB22A RAD52 RAPGEF5 RASAL2 RNF2 RUNDC1 SLC22A7 SLC4A7 SNX8 SRSF11 ST3GAL5 STN1 WDR41 WDR44 ZNF568 ZNF578

Column: mmc3.pdf-223-F5
Genes (51): ABAT ATF7IP2 C17orf58 CCDC102B CD163 CLDN5 DDX3X ECE1 EIF3G EIF5 ELP2 ETHE1 FKBP5 FRZB G3BP2 GNA14 GSE1 HERC4 INAVA ITIH5 JTB KHDRBS3 KIAA0825 KIDINS220 LGR4 MAP3K9 MRGPRX4 NEBL OLA1 OR2M2 OR5C1 PEPD PIGK RUFY4 SANBR SCUBE1 SELENOW SLC25A40 SLC36A2 SNPH SOCS1 SPDYE2 SYCP2 TIMM9 TMEM9B UCP2 WDR26 WIPF2 ZNF563 ZNF652 ZNF691

Column: mmc3.pdf-224-TEX10
Genes (51): CCL19 CHID1 CKMT1A CLEC2D CPSF4 CTBP1 DCTPP1 DDX54 DEFB125 EGLN3 EPC2 ERGIC2 FAM221B FAT4 FRAT1 GMEB1 GNB3 IFNLR1 ILK LPIN1 LYST MIA2 NOAZFP NOL8 OPN1MW OR13C8 OR6C68 PFDN2 PKNOX2 PLPBP PREX1 PRMT2 RCN3 RDH13 RPS15 SENP2 SERPINF2 SFI1 SLC67A2 SPOPL SPR SPRED1 SREK1IP1 STIL TOMM5 TRADD TRIM56 TTLL5 VTA1 WFDC2 ZNF142

Column: mmc3.pdf-225-HADHB
Genes (51): AKR1C4 ANGPT1 ARL8B ATP5MGL CD247 CDC5L CHAD CYTH1 DHX37 ECPAS EDN1 ENO1 EZH2 FGG FTCDNL1 GLRX5 GNB1 GTPBP4 HAGHL HIBADH IMP3 KCNK7 KCTD15 KLF15 LIPG MAST4 NINJ1 NSUN5 OR5H1 PCGF2 PLXNA1 PTOV1 PUF60 RHBDL2 RPS4Y1 SDF2 SERTM2 SLC25A52 SLC4A1 SP1 STBD1 TACC3 TBX3 TMEM243 TOGARAM2 VGF VRK1 WNT2B ZNF37A ZNF723 ZNF793

Column: mmc3.pdf-226-MSMP
Genes (51): ANKRD29 ANKRD52 CDX1 CLDN3 CNNM3 CRHR1 CSTB CYTIP DDX24 DEPP1 DYNLL2 ECD EFHD2 EPOR EVI2B GLYCTK GNB5 GNPDA1 GPSM3 GYPE HIC1 IRGC KIF2A LDHAL6B LYSMD1 MFSD12 MOCS3 MRPL1 MRPL54 MYO19 NASP NBL1 NCAPG NT5C2 NUDT18 PGGHG PGR PNKD RAPSN RC3H2 ROBO1 SEMA3B SETX SLC6A9 SMIM23 SNCG UBAP2L UHMK1 UPK3BL2 VPS4A ZKSCAN2

Column: mmc3.pdf-227-CDH12
Genes (51): AFTPH AQP12B C12orf71 C2CD3 CCDC50 CCN2 CD83 CENPO CIAO3 DMXL1 FAM185A FAM193A FAM76A FBXL18 FGF11 FGF6 GGNBP2 GHSR GTF3C2 HLA-B HOXD9 INSYN1 ISL2 KLF8 LGR6 MBTPS2 PATL2 PEX7 PI4K2B PSG7 RBM26 RILP RNASEK SEPTIN8 SHISA3 SHTN1 SPACA6 SSBP4 ST3GAL4 SYNE3 TC2N TLK1 TM6SF2 TMEM151B TMEM40 TRIM77 TTC9 UBE2K ZNF331 ZNF728 ZNF891

Column: mmc3.pdf-228-ZNF195
Genes (51): AGPAT1 ALPI ANGPT2 ANKRD30BL ARHGAP29 ARID4B BMP7 CACNB4 CCDC38 CDK20 CLCN4 CLCN7 CNRIP1 COTL1 CYB561 DCUN1D2 EIF2B2 FUT7 GPAT4 HLA-C KCNAB3 LCA5L LRP12 LSM7 MBP MMP7 NCLN OR10G9 OR4X1 PABIR1 PCOLCE PLRG1 PPP1R9A PRIMPOL RABEPK RIPK3 S100Z SPMIP9 STXBP5 TBXA2R TICAM2 TMEM168 TMEM62 TREX1 TRIM28 TTC33 TTLL3 UBE2D3 VAMP8 XPO4 ZBED1

Column: mmc3.pdf-229-PRAC1
Genes (51): ABCC1 ACTA1 ALDH1L1 ARR3 AS3MT BANP BMERB1 C1orf21 C9orf85 CAMK2D CCL17 CFHR5 CLCN5 COPB1 COX6B2 DAPK3 DUSP14 FAM171B FBLN7 FHIP2B FIP1L1 GEMIN2 HBA1 HSPA1A KLHL8 LPAR2 LRPPRC MDH2 MED8 MORN1 MRLN MSTO1 MTPAP NAPSA NLRX1 NTAQ1 OR52B6 POSTN PTPN5 RASGEF1B RPL35 RSL24D1 RTN4 RWDD2B TAC3 TDRD3 TM9SF2 TMEM190 TYK2 VLDLR ZNF436

Column: mmc3.pdf-230-KCNAB2
Genes (51): ABCA5 AHCYL1 APPL2 ASB2 BMP8A CDHR2 CFHR3 CLEC18C COLEC11 CRB2 DDX52 DNAJA3 DNM1 DUOX1 GASK1B GLB1 GSTCD GTPBP8 GUCA1A H2AC25 H3C13 HDDC3 ITGB5 LOXL2 LPCAT3 MTR NCKIPSD NIT2 NRIP1 NUTF2 OAS2 OLFML3 OPN1LW OSGEP PAPSS1 PIAS3 PITX1 PRRT1 PTCHD1 RFC3 SF3A1 SLC20A2 TBC1D17 TBCCD1 TIGD1 TRIM52 TRPC6 WDR5B WFS1 WNK1 ZSCAN29

Column: mmc3.pdf-231-SYT7
Genes (51): AMIGO2 ARMC7 ARPIN CCDC28B CD7 CEP15 CLIC2 CRIP1 CRYBG1 CYP4F11 CYS1 DDI2 DEMA1 DGCR2 DOK3 EMP3 EVA1A FMO1 HUS1B IL10RB KRTAP10-4 KRTAP13-3 MAP3K19 MED4 MYORG NME2 NR0B2 OR2A1 OTOF PAK1 PCNX4 PHPT1 PPP1R3B PROZ PTCD1 PYM1 RAD9B RPS8 SDCBP2 SDHAF4 SLC25A45 SP7 SRC TAOK1 TDG UBR4 VASP VWDE YTHDF3 ZBTB3 ZNHIT1

Column: mmc3.pdf-232-AHSA1
Genes (50): ANKRA2 ARHGEF15 ASCL5 CAMK2N2 CD1A CPB1 DCBLD2 DCUN1D3 EIF3C FBLN1 FBXL14 FOXN2 GABARAP GTF3C6 HBP1 HDAC7 HDLBP IFFO1 IFNGR1 INPP5E KCNK3 KNOP1 LIG1 LSM5 MPST NUPR2 OR2T12 P2RY4 PABIR2 PAQR9 PARP4 PERP PICK1 RAB15 RAB39A RADX RANGRF SEC23A SLC1A5 SLC41A2 SLMAP TBK1 TBX22 TMEM121 TNFRSF10B TNFSF8 TRMT13 VANGL2 VMP1 ZNF154

Column: mmc3.pdf-233-BCL7C
Genes (51): ALDH3A1 ANO7 ARFGAP1 ASF1B BBS2 C16orf54 CACYBP CALM2 CCDC142 CDKN2C CENATAC CNOT8 CPLX1 CSNK1A1 DIAPH1 ENPP4 FAM111A GAL3ST2 H1-2 HDAC8 HOXB4 HSD11B2 HSF1 HSPB6 IGFBP2 IL36R KCMF1 KCTD1 MDM4 MLLT10 MYOM1 NAGLU NDUFA13 NF1 NUDCD2 OR5L1 PLIN5 PRY RPL27A SIGMAR1 SLC39A14 ST8SIA5 SYNGAP1 TGM5 TRAPPC3 TXK UAP1 UTP20 ZNF235 ZNF319 ZNF398

Column: mmc3.pdf-234-SMG1
Genes (51): AAK1 ANKRD39 APOL3 BLTP2 CAMP CEBPD DCDC2B DEFB108B DEFB121 DGAT2 DHRS1 DMP1 DTNA EGR2 EXOG FBXW11 FRMD4A GPR75 HAND2 IL21 JARID2 JUN JUND KRT13 LRRCC1 MCC MYADM PARP14 PXYLP1 RGCC SECTM1 SH3BGR SIGLEC1 SMIM8 SNX15 SOX17 SPATA31F1 STAT5A SUGP1 TBC1D2B TECR TP53I11 TRMT2B UBE2E2 UBE2G1 UBE2V2 VWA5A WBP1L WDHD1 XRCC6 ZNF512

Column: mmc3.pdf-235-IL17RE
Genes (50): ABCC5 ACTN1 ANKDD1B ANXA7 AP3D1 APP ARHGAP33 ARPC2 C11orf21 CUL1 CYP2C8 DPYSL4 DYM GPR34 GSTO1 HEBP2 HLA-E HTR4 HUWE1 IL1R1 KARS1 KLF14 LIN28A LRRC8A LRRTM2 MRPL41 MYO18B NCKAP5L NDUFA5 NRGN NUCKS1 NUDC NUP85 PARP1 PCM1 PIGH PML RAD9A RTCB RWDD4 SERHL2 SF3B3 SLITRK4 SYNRG TIMM10 TMEM120B TMEM275 TMEM82 ZNF25 ZNF616

Column: mmc3.pdf-236-KCNMA1
Genes (51): ABCB6 ACOT8 API5 ARVCF ASXL2 BMP8B CBX1 CCDC136 CEP41 CMTM7 COL22A1 COLQ CSDE1 CXADR DDX46 DMC1 DVL1 ELAVL1 FAF2 GGN GPR142 IFIT2 KDELR2 MARCHF4 OR5T1 OR6C65 PAM PLAC9 PNMA3 PPM1L PRDM15 PRPS1L1 PRRG3 PTCD3 RAPGEF3 RNASE2 RPF2 SCAF11 SLC47A2 SMAD6 STK11 STYXL1 TAF4B TAFA5 TMEM143 TMEM213 TST UBQLN4 VEGFA ZNF337 ZNF425

Column: mmc3.pdf-237-KPNA3
Genes (51): ACTA2 ADGRA3 ADGRL1 AK6 ARGLU1 ATP6V1C1 BCKDHA C2orf69 CERS3 CLASP1 COX6C CYP2J2 DDX39B DECR2 DEFB128 ESCO2 ETF1 GAD1 GORASP2 GVQW3 HSD17B1 IGF2BP2 IL31RA KCNE3 KMT5B M6PR MCM8 MRM1 MRPL19 NREP OR9G4 PDZK1IP1 PI4KA PSTK RNASE9 SETSIP SLC29A4 SLC35D3 SLC35G6 SLC44A2 SMPD1 SPNS2 SPTAN1 TFAP4 TP53TG3B TPCN1 USP15 YWHAB ZC3HAV1 ZFYVE1 ZNF460

Column: mmc3.pdf-238-MPND
Genes (51): ALG10 AP1S3 ATP2A1 ATP5PF CCDC88A CDH2 CDK2AP2 CRLF1 CYSTM1 EFCAB14 ETFA FAM120AOS FZD7 GPBP1L1 GPI GPM6A HNRNPL KATNBL1 KLRF1 KRT23 KRTAP1-4 METTL5 NPHS1 NRBP1 OR2T5 PARM1 PIM2 PLA2G2E PPP1R15A PRCC RETREG3 RHPN1 RNPEP RSPH9 RUVBL2 SENP8 SGCD SH3PXD2A SLC23A2 SLC2A4RG SMC3 SMIM20 SULT2A1 TK2 TRMT44 TSG101 TSLIG3C TUT7 UGCG YES1 ZNF700

Column: mmc3.pdf-239-MRPS33
Genes (51): AMOT AMT APLN ARHGAP12 ARL11 ATOSA BAD BCLAF3 CCNYL1 CDK5 CFHR4 COXFA4L3 DCAF11 DNAAF3 EIF3F GRB10 H2BC3 HAPLN1 IFFO2 INO80 IRX6 KCTD19 MICB MRM2 NKRF NME5 NMNAT1 NPM1 OR2A7 PLK5 POMT2 PPP1R15B RAB17 RBM12 RPL23A RPS6 SDHAF2 SEC61G SLC22A17 SLC25A13 SRSF4 TMEM183A UBR5 UQCR10 WDR74 WNT2 ZNF500 ZNF552 ZNF614 ZNF707 ZNF708

Column: mmc3.pdf-240-ABCF2
Genes (51): ABHD1 AGL ALLC ASAH1 CAPN5 CDK3 CEBPA CLEC4C CNST CTDSPL2 CTPS1 CUL2 DEPDC7 ERRFI1 FARP1 FBXO46 GRAMD4 H2BC5 HCAR2 HDAC6 IFT43 INMT LRRC25 MLX MRPS18C NUDCD1 OR10G7 OR52E5 PHF3 PPIL1 PRDM8 PSMB10 RAB11FIP3 RASSF7 REELD1 RHBG SARNP SCUBE2 SEC22C SLC12A2 SMAP2 SPAG8 TM4SF5 TRAPPC10 TRIM61 TTC39B USO1 USP40 WIPI2 ZNF397 ZNF571

Column: mmc3.pdf-241-METTL27
Genes (51): ACTL7A ALKBH5 ATP6V1B1 BNIP5 CACNA1E CCDC6 CD2AP CHST2 CLN6 COL5A1 COL7A1 CXCR6 DNAJC10 DYNC2I1 EIF2A ESRRA GAPT GPR37 HIF1A HSPA4L HTR7 IFNAR2 IPO5 KCTD10 LEPROTL1 MVD NAT9 NCOR2 NKX1-1 NOSTRIN PLEKHG4 PNO1 PPP3R1 PRRC2C PTF1A RBMS2 REXO1 RPS6KB2 SAYSD1 SCN2A SPICE1 STT3B TCEAL5 TENM4 TMED5 TMEM176B TRIM44 VDAC1 ZNF518A ZNF736 ZNF768

Column: mmc3.pdf-242-PCDH11X
Genes (51): ABCB8 ABHD3 ABRACL ADGRE5 ATXN7L1 C1D C6orf62 CBX3 CNTLN CRIM1 DHX29 DVL2 EHBP1 EMC3 EML4 FAH FHIP1B FMOD HELLS HNRNPCL4 IMP4 KCTD4 LBP LINGO1 MAPK12 MAPKBP1 MARCHF2 NFE2 NIBAN3 NME7 NPM2 NR1D2 OR2T27 OR5H15 PEX6 PKP2 PPL PTAFR RGMA RPL10 SCYL1 SEC61A1 SLC30A4 SMARCE1 SNRPD3 XPO5 ZBP1 ZBTB46 ZEB2 ZNF214 ZSCAN4

Column: mmc3.pdf-243-ADGRD2
Genes (51): ACMSD ANKRD50 ARRB2 ATAD3C CCR6 CDC42SE1 CHST14 DDX59 DEPDC1 DHRS12 DNAJC22 DPP4 FBXL19 GALM GDF15 GOT1L1 GRIP2 HDDC2 HNRNPH2 IL13 KCNH4 KCNMB4 KIF25 KPTN MARF1 MOB3C MYBBP1A NAXE NXF1 NXPH2 OTUB1 PDHA2 PGAP4 PIK3CB PMEPA1 PRKAR1A RAB11FIP2 RASL10A S100P SCNN1B SERTAD2 SLC2A5 SLC7A10 SP2 TEX55 TMCO2 TRIM21 TTC19 VSIG8 ZNF813 ZNHIT3

Column: mmc3.pdf-244-CEP44
Genes (51): ATF3 ATP6V0E1 BAIAP3 BDKRB1 BEST1 BLVRB BZW1 CALD1 CCDC163 CLPS COPZ2 ELOC F3 F9 FBXO7 GALNTL5 HAUS7 HOXA7 IGF1 KLHL34 KLHL5 LAPTM4B LEO1 MGAM2 MRFAP1 NAB2 NAT2 NDP NDRG4 NIPSNAP3A NOL10 OLR1 OR52K2 OR6A2 PECAM1 PNPLA6 RAPGEF2 RBM11 RBM27 RSPRY1 RTN3 SATL1 SRI SYNJ2BP TLR1 TMCC2 TRABD2A UGT2B10 UQCR11 WDR24 ZNF276

Column: mmc3.pdf-245-EIF2S1
Genes (49): APMAP ARPC5L CABIN1 CBX6 CDC42SE2 CES3 CTSZ DIP2B DOCK1 DXO ERMN ETFBKMT EZR FLT3 FOLR1 GLO1 GPR65 IGFN1 KRT18 LCE3D MARCHF1 MKNK2 MPC1 MPHOSPH9 MRPL15 MTMR11 NAT10 NDUFS6 OR2M4 OR4C13 PPIA PWP1 RAB24 RGS4 RPL29 RPS14 SELENOK SGO2 ST3GAL1 SULF2 TMEM18 TPPP2 TUBGCP3 UFD1 USP19 ZNF343 ZNF415 ZNF503 ZNF699

Column: mmc3.pdf-246-SSX4B
Genes (51): ADAT2 AFF3 C9orf43 CD47 CEP85 CPN2 DCTN3 DNAAF2 DUSP6 FAM114A1 FAM204A GRB7 GUSB HLCS HSPB8 ITGAX JOSD1 KCNA2 LPA LRIG2 MAD1L1 METTL15 MTMR2 MYO18A NDST1 NDUFB8 PIK3C2A PMS1 PNPO PSAT1 RAB19 RBBP4 RTP5 SELPLG SEPTIN5 SHISA2 SPOUT1 SST STX1B TASOR2 TET2 TFRC TMEM209 TPRG1L TRIM5 VCAM1 WFDC10B YPEL1 ZFY ZMYM3 ZNF852

Column: mmc3.pdf-247-E2F4
Genes (51): AMER1 AP1G1 APOH ATP2A2 B4GALT3 BCL2L15 BGN C2orf81 CARD10 CARMIL2 CRYZL1 DCP2 DDHD2 FBN3 FXR2 GK JAK2 KBTBD7 KIRREL1 LAMA5 MAP2K5 MAP4K2 MARS2 MCMBP MED28 MMP3 MRPL36 MYH9 MYO5A NDUFC1 NR4A3 OR4F15 OSR2 P3R3URF PARD6G PDE2A PGD PORCN PSMD3 QSOX1 REXO2 RNF6 SATB2 SMR3A TAF11 TMEM156 TMEM26 TNFRSF12A USP36 ZBTB40 ZSCAN30

Column: mmc3.pdf-248-EFNA5
Genes (50): AAGAB ABCG8 ACKR3 ASPNAT BAAT C1QTNF9 CDK13 CDRT15 CEP78 COQ8B CPO CYP2A7 DGKH DKK1 DYNLT5 EFR3B FOXE1 GINS4 GK5 IRF2BP1 ITPR1 KCNK9 KPRP LSM1 MAPK7 MARCKS MICAL3 MYH3 NUP88 PAK2 PEX1 PHIP PIPOX RGN RPA1 RTN4RL2 SDC2 SLC22A2 SLC52A2 SRM STAMBPL1 TGM1 TMEM14C TMEM273 TPM1 VPS25 VPS39 XPO6 ZNF366 ZNF682

Column: mmc3.pdf-249-BCS1L
Genes (51): ADRA2A AGFG2 ALG12 ATP5ME CCNB1 CDR2 CERS2 CILK1 CSF2RB DMTF1 DOK5 DUSP3 DUXB EMC7 FAM241B GIGYF1 GNGT1 HDAC1 HIBCH HK3 HMGN3 HNRNPAB HSCB KCND2 KRTAP10-2 KRTAP12-2 LPCAT2 NBPF3 NCOA2 NCR3LG1 NDUFA2 NXT1 OTUD5 P2RY12 PIGW RAI2 RAMAC RELN RPL15 SELL SIDT2 SIK1 SLIT1 SMIM10L1 SPIN1 SYBU TMC8 TMOD4 TTN TUBA8 UGT2B11

Column: mmc3.pdf-250-ZNF888
Genes (50): ADCY10 ATG4B B4GALT6 BSPRY BZW2 C2orf92 CELA2B DSC2 ECE2 EDC4 ELAPOR1 GCKR GFAP HECTD2 IFNW1 ITPR2 KAT5 KCNJ2 KLF6 KRTAP20-3 ME1 MINDY4B MLLT3 MMP14 MYCBP NAV2 PFAS PIK3CA PTPN11 PWWP3A R3HDM4 RABAC1 RNF39 RSAD1 SETD7 SLC37A4 SOAT1 SPAG4 SPRR1B SUCO SVBP TBCC TMTC4 TNFRSF6B UBALD2 UTP25 VPS33B ZFP36 ZNF620 ZNF627

Column: mmc3.pdf-251-FAM83B
Genes (51): ACTR6 ADH6 ANGPTL2 BMPR1A BTBD2 C1QL4 CCDC174 CD163L1 CD93 CTNND1 DSEL EBP ETNPPL FGF19 HIF1AN IAPP ICMT JAZF1 KCP KDELR3 KIAA2013 LCN12 LRIG1 MALT1 MAP3K7 MZT2B NACC1 NR1H4 NUDT8 OR10AC1 OR51G1 PDE9A PECR PHF13 PRRC2B PTGES2 PTPN2 RAMP1 SEPTIN10 SLC17A6 SNRNP27 SNX30 STX10 SULT1B1 TBL1XR1 TNFAIP3 UBQLNL USP34 VPS50 ZFYVE21 ZNF33B

Column: mmc3.pdf-252-TOMM70
Genes (51): ABHD14A ACD AMPD3 ARHGEF37 ARMC2 BECN1 BRD7 BTBD9 BUB3 CASP14 CCDC146 COG8 EHD3 EIF4G1 FBP1 FKBP8 FUT4 GMNN GPR85 GTF2IRD2B H1-0 H2BC14 H4C4 HABP4 HAO1 HERPUD2 HHIP HNRNPF IP6K1 IQSEC1 LARS2 MARK1 MNDA NANOS1 PANK4 PCSK6 PLEKHD1 RPS19 SERF1A SLC24A4 SLC52A3 SLIT3 SPESP1 TASOR TBC1D10B TEDC1 THBS1 TMEM178B TNIP2 UQCC3 YEATS4

Column: mmc3.pdf-253-TOB1
Genes (51): ADRA1D AKR1B15 ALKAL1 ATP1A1 BBOX1 BCO1 CDKN1A CHURC1 COIL CPS1 DBF4 FAM133B FBXO31 FUT6 GOLIM4 GRID2IP HAX1 HEPH HHAT HJV HLA-DMA KBTBD11 KCNIP2 KIF16B KIF3A LEAP2 LMNB1 MTM1 NGRN NICN1 NRROS NSA2 PALLD PDZD2 PLBD2 PLEKHA5 PLVAP QDPR S100A13 SAE1 SCGB1A1 SERPINA10 SIX4 SLC43A2 TAB2 THAP9 TMEM256 TPD52 TPD52L3 ZC3H12B ZNF428

Column: mmc3.pdf-254-EIF6
Genes (50): ARB2A ATP6AP2 AURKA CCDC34 CENPC CENPU CNOT11 CYB5D1 CYP8B1 DCAF12L2 DCST2 DHRS7 DPY19L4 DUSP28 ENPP2 FBXO38 H1-1 HMGCR IER3 IRF8 LTBP4 MMD2 MPRIP MRGBP MTX2 OR14A16 OVGP1 PARP15 PKIA PLGRKT PLOD2 POLDIP2 PTK6 PYCR1 RGS16 RHBDD1 SCGB1C2 SGCB SLC7A6 SLITRK5 SSB SUPT4H1 TBC1D22B TMEM219 TRA2A USH2A WARS1 XK ZCCHC18 ZNF473

Column: mmc3.pdf-255-NPW
Genes (51): ADA2 ATL1 BUD31 CDK16 COA5 COL4A2 COPS8 CYP2C19 DCHS2 DHRS4 EFR3A ERCC4 ETDC F7 FAT1 FCGR2B FOS GCSAML GLRA2 GTF3A IMPA1 KLF2 LRCH3 MICAL2 MLLT6 MRPL34 MRPS21 MTFR2 NCAPH2 OR10G4 PDLIM2 PHLPP1 PLEKHM2 POMZP3 PRPF38A PSMG3 RBMS1 RFX4 RPS11 SERINC3 SPATA7 SPIB SRP68 TADA1 TMEM220 TPR UTP11 WSB2 ZBED5 ZNF598 ZNF774

Column: mmc3.pdf-256-ZC3H15
Genes (50): ABCB9 ACER1 ALCAM ATXN3 BEX3 CARNS1 CCN1 CCT5 CHRNA2 CTR9 CYP2B6 DDN DSN1 ENTREP2 FOCAD FRG2C GNMT GPHB5 GPT HEXA HYCC2 LRG1 MMEL1 MRPS24 MTHFS NCOA6 NDUFV1 NEDD4 NPRL3 NRG1 NUP107 OR4C6 OR51V1 OSTN PCGF5 RITA1 RLIG1 SCCPDH SELENBP1 SMPD3 SNF8 SYNGR1 TATDN3 TCAIM TMED6 TMEM59L USP14 USP49 YPEL3 ZEB1

Column: mmc3.pdf-257-ANKRD33
Genes (51): ACE ACSS1 ACTR2 AOAH AQP9 CCNE2 CEP135 CHCHD2 CNGB1 CZIB DDX19A EPB42 ERICH2 FHL3 GATM GYPC HSPB1 ITGB8 KLHL40 KRT37 KRTAP4-3 MCM3 MED24 MIPEP MRPS30 MTHFSD NCAPD3 NUP155 NUTM2A ODAD3 OR7D2 PKIG POLI PPP1R12B PSMD1 PYCARD RANBP3L RPUSD3 SLC25A4 STAU2 SULT1C4 TINF2 TM4SF18 TOP2B TYROBP UQCRC1 WNT1 ZBTB33 ZDHHC4 ZNF557 ZNF770

Column: mmc3.pdf-258-CALML5
Genes (50): ACOD1 AHNAK2 AHSG ARNT2 ATRX AUP1 CCDC90B CCK CCL18 CDK8 CWH43 DUSP10 EEF2KMT ERBIN GJD4 GPR160 HAAO HSD3B2 INHBC KIFBP KRT85 LGALS14 LGALS4 MAP3K5 MICAL1 MMP17 NCMAP NOL4L OR51Q1 OR5M8 OTOS PATL1 PGAM2 PIGP PPP1R8 REM1 REM2 RTP4 SPANXA2 TBC1D23 TMEM186 TRIP6 TXNRD2 TYW1 WWP1 YY1 ZBED11 ZNF254 ZNF423 ZNF710

Column: mmc3.pdf-259-ZNF701
Genes (51): ADD1 BID BLVRA C13orf46 C9orf78 CENPP CYBC1 DLGAP1 DPH2 ECHDC2 FAM184B FGD3 H1-7 HBM HMOX2 ITGA2B ITGB1BP1 KDM1A KIR2DS1 KLHL23 KNG1 KRT12 MAP4K3 MAZ MCOLN3 MCUB MED21 NABP2 OPRD1 OR10R2 OR52W1 OR56B4 PAQR5 PBXIP1 POLR2B POMC POTEE PSMA5 RIT1 SAMD4B SCLT1 SEC61B SMIM40 SP8 TARP TAS2R20 TNFSF13 TPK1 UBQLN1 UBQLN2 VPS37A

Column: mmc3.pdf-260-CLDN6
Genes (50): ABTB2 AP5S1 BCL9L C1QBP CACNG4 CAMKK1 CAVIN3 CHST9 CIB2 CSGALNACT2 CXXC4 ETNK2 FAM236B FBXO45 GLTP GPIHBP1 H6PD HAUS3 HCRT HPCA HRNR KRTAP10-10 MEDAG MEGF6 METTL23 MR1 MRPL21 NAMPT NHLRC4 OR2T35 OR4A15 OR4N2 RAB10 RANGAP1 RETSAT RFTN1 S1PR2 SEMA3F SLC38A3 SRFBP1 STIMATE TAS2R3 TBC1D8 TEAD2 TMEM237 XKR9 XPO7 ZC3H6 ZFP14 ZNF43

Column: mmc3.pdf-261-VAV1
Genes (51): ABCA13 ABR ADORA3 ALDH3A2 ALOX12 BICD1 C19orf67 CALCOCO1 CANX CEACAM5 CEP76 DBP DYNLT1 ENTPD1 EPHB4 ETFDH FDXR GDE1 GIMAP8 GNA13 HNF4A IFI6 ITGB7 KIF13A KRTAP27-1 LAMP1 LBHD2 MAGED4 MED16 MELTF MLYCD MOK MTHFR NIPBL PATE1 PNP PON2 RANBP6 RNF220 SCN9A SH3BP1 SHISA4 ST14 STX2 TBC1D9B TRIP4 UBTD2 USP4 VPS13C ZNF148 ZNF418

Column: mmc3.pdf-262-ECM2
Genes (51): ABCA10 ABT1 ACKR2 ADAM33 AGRP AP3B1 AQP2 ASB6 B3GNT8 BCL9 BLMH CACNA1C CCL7 CD164 CRBN CROT DDX17 DPYSL2 EFNB2 F10 FOXB2 GBP6 GLDN GP5 GRK5 HEXD HIGD2A HSPA5 HTRA4 IGDCC4 IQCC IQGAP2 MBOAT2 MED12 MXD3 NFKBIE OPLAH PIWIL2 POLD2 PPP1CA RAB3A SCARB2 SCGB1D4 SLC17A9 TMEM74 TNRC6B TOP3A TOP6BL TREML1 TRMT9B ZBTB44

Column: mmc3.pdf-263-ATP12A
Genes (51): AP5M1 ASAP2 BIN1 CCPG1 CHCT1 COX19 CTAGE1 DDHD1 DEDD DNAL4 ELMO3 GALR1 GJB2 GLB1L3 GNB4 GPN3 H3-4 HSD17B11 KDM8 LACTB MEIOSIN MMP9 MRPL32 MYO1F NIPAL1 PIK3R3 PLEKHG1 PNLDC1 PSMA7 PXN RBP5 RDH8 RGS13 SH3GLB1 SKIC3 SPIC SSR1 TBP TFG TMED2 TMEM116 TRNT1 TRPM4 TUBB4B UBE2D1 UPF3B USP17L3 ZC3H18 ZC3H7A ZIK1 ZMAT1

Column: mmc3.pdf-264-FN1
Genes (51): A1BG AJUBA ANTXR1 AP1S1 APPBP2 BRINP1 CCER2 CLMP CMTR1 EGR3 ERLN FAM13A FAM170A FAM216B FOXC1 GINM1 IMPDH2 ING3 INSYN2A KIAA1958 LAMTOR3 LFNG LRRTM3 MGMT NECTIN4 NMRK1 OR1K1 OR2L2 OR4D10 OR52H1 PA2G4 PACRGL PAXBP1 PCBP2 POLE2 PUSL1 RBP1 RPF1 RPGRIP1 RPL36 SERPINB10 SFRP1 SHANK2 SLC25A46 SLC45A3 TIGD6 TRMT1L WBP2NL YIPF1 ZNF417 ZNF587

Column: mmc3.pdf-265-ERN2
Genes (51): ARHGAP21 CCNQ CLUH CPQ CTDSP1 CTNNBL1 CTNS DIPK2A ELP1 EMILIN2 EPB41 ERICH1 GABPB1 GFPT1 GMPPB GPR146 HLA-DPA1 IFNAR1 IFT25 IL10RA KLRC3 KPNA4 MCM2 MORN5 MUC22 NAA80 NAGA NCAM1 PDE11A PPFIBP1 PPRC1 RASSF1 RBM22 RCAN3 RPL41 SHBG SLC16A13 STUB1 STXBP3 SYCP2L SYS1 SYT2 THAP10 TIMMDC1 TLK2 TMEM201 TPX2 TSPAN11 UBD USP53 ZBTB41

Column: mmc3.pdf-266-TBX2
Genes (51): ADK AFF4 ASS1 BRCC3 CABYR CFAP36 CHCHD4 CLDN16 CNGA4 CNR2 CTSW DENND6A EIF3I EIF5B FAM9C FASTKD2 GPAM H3C1 HSP90AB1 INSR KIF7 KIZ LSM6 LYPLA1 MGST1 MSH3 MVB12B NDUFAF2 NEGR1 NPPA OR5AK2 PATZ1 PILRB PKD1L1 PRKCD RASGEF1C REPS1 RGL1 RSU1 SLC25A24 SLC35C1 SMG6 SPAG1 SUMF2 TLR2 TOR2A WFIKKN2 ZDHHC12 ZNF277 ZNF382 ZNF865

Column: mmc3.pdf-267-SYK
Genes (51): AADACL3 ABO ACVR1 ADGRB1 ANKRD40CL ARHGAP9 ARHGEF28 BABAM1 BCCIP BDP1 CHAF1B CYP1B1 CYP4F12 DEFA1B DMXL2 EFCAB3 GLT8D1 HSD3B1 IGSF3 JCAD KPNA6 LCE1F MRPL51 MTARC2 NEK6 NIP7 NTHL1 OR2T11 PIP5K1C PLAAT2 PLIN2 PSMF1 PTGFRN RAB3GAP2 RMDN1 RPL27 RRN3 SAMD11 STPG4 STRBP TCEAL4 TCN1 TMA7 TNKS2 UBE2T VSTM2A WRAP73 YIPF3 ZNF407 ZNF594 ZWILCH

Column: mmc3.pdf-268-OR51A2
Genes (51): ANAPC11 APLNR ARHGEF39 BIK C16orf82 CCDC30 CCL26 CDC6 CDKL3 CEP57L1 CIT COL16A1 COQ10A CREBL2 CTSH DDX28 DENND1A DLEU7 E4F1 EIF3B EPHA2 F13B FITM1 GATAD1 GIT1 GPANK1 IDO1 INTS1 IST1 LARP6 MPV17 MRPS10 MUC2 NEK8 NPFFR1 NUSAP1 OR4K2 PPP2R5D RBM42 RBM5 SBNO1 SHE SMAD2 SNX18 SPON1 TMEM231 TOM1 TPP2 URI1 YAF2 ZNF391

Column: mmc3.pdf-269-RPRM
Genes (49): ADPGK ALDH6A1 ANKRD17 ATP1B1 AURKB AWAT1 CCZ1 CDC50B CDPF1 CFDP1 CTNNA2 DDAH1 DRG2 EVC FANCB GLI3 H3C4 IDUA KANSL3 LAMA4 LAMTOR2 LRCH1 MAT2A MOGAT2 MPP1 MROH6 NAA30 NUCLEOLIN OR6X1 PARD3B POLR3H RBCK1 RBM25 RBM3 RNF19A SAMD4A SHB SHOC2 SLC34A3 SNRPF TES THAP7 TOM1L2 ULK4 USF1 WWC2 ZACN ZBTB21 ZNF570

Column: mmc3.pdf-270-RGS3
Genes (51): ABHD13 ASB13 ATP6V1G3 BMP2 C1GALT1C1 CCDC8 CITED4 CNN3 CPSF7 DHFR2 DNAH10 EEF1AKMT1 EGLN1 EMC4 FIRRM FLAD1 HAL HLF IGSF10 ILF3 KHNYN KIAA0513 MACROH2A1 MIA3 MIGA1 MSC NEIL2 ODR4 OXA1L PALD1 PCED1B PIGT PLIN1 PMS2 PRG4 PRSS33 RPTN SEC22B SF3B4 SH2D2A SMOC1 SOD1 SPINK2 STARD7 SZRD1 TENT5B TGFBI TNRC6C TP53TG3F TRAFD1 VEZF1

Column: mmc3.pdf-271-ZNF385C
Genes (51): ACSM3 ANXA10 ART4 ATP6V1G2 BACH2 BRAF C18orf54 C8B CALML4 CDON CENPVL1 CHSY1 COL8A1 COMMD3 CYP2A6 CYRIA EMC6 ERICH3 FRMD6 GALK1 GJE1 GNA12 GPRIN3 HMGCL IAH1 LRRC1 LUC7L3 MAGEE1 MAP3K1 MEX3A NAIF1 NDUFAF3 NKX2-3 NUTM2F PAFAH2 PIK3C3 PLK3 POLR2E PPP4R2 PRKCI RGL3 SEC24C SERPINC1 SH2B3 STX17 TBCD THUMPD1 TRIM25 TRPM1 WFDC3 ZNF347

Column: mmc3.pdf-272-DUT
Genes (51): AGTR2 AKAP11 ARF5 B3GALT1 CD68 CELF5 CST5 DNAH8 EBF1 EGFR FAM117B FGF16 FOXP2 GOLGA8F HACD3 HADHA HFM1 HMGN4 JMJD1C KIF4A LUZP1 MATCAP1 MAX MBD5 MBNL1 MED6 MMAA MRPL12 NUP188 OR4S2 PGC PLAC8L1 RAPGEF1 RASSF3 SEC61A2 SGF29 SH3YL1 SHISA5 SIGIRR SMLR1 SP110 SYNJ2 TMEM248 TRAM1L1 UTF1 WASF2 WBP11 ZMAT5 ZNF236 ZNF283 ZNF572

Column: mmc3.pdf-273-CCDC106
Genes (51): AASDHPPT ADD3 ANXA1 APOO ARHGAP22 AZGP1 C20orf141 CHMP4A CLEC10A CMAS CXCL8 CYTH3 ENG FOXG1 GIT2 GORASP1 GRIA4 HINT1 IFT88 LGALS12 LSG1 LYSMD4 MAN1A1 MICU2 MST1 NARS2 OR8H2 PHF20L1 PRR32 PTGER1 PTS RELB RND1 SERPINB9 SETDB2 SH2D4A SIK2 SLC30A2 SLC3A1 SLC44A4 SLC60A1 SRCIN1 SRGAP2B TAF12 TMEM259 TSGA10 TSGA10IP TSPEAR YTHDC2 ZNF253 ZPR1

Column: mmc3.pdf-274-PHOSPHO2
Genes (50): ARHGAP20 BRAT1 BTBD3 CDH19 CRKL DEF6 EMC2 ENPP3 EXOSC3 FAM53A FERMT3 FLACC1 GALT HECTD1 HSPA13 IDH1 IPCEF1 IRGQ KIF12 KRTAP10-1 LGI4 MARCHF3 MBD4 MRNIP NAA20 NFATC2IP NTN4 PDK1 PEA15 PHYHIP PLEKHM3 PMEL PSKH1 RHBDD2 SEC31B SIRT3 SLC1A1 SLC25A36 SLC48A1 SMYD4 SNX22 TNFRSF10A VPS53 WSB1 ZMYM4 ZNF100 ZNF302 ZNF383 ZNF688 ZNF747

Column: mmc3.pdf-275-POLK
Genes (51): ABHD11 ACTL6A ALKBH2 ANKAR ANKH AP3M2 ARSH CCNL2 CCR1 CDCA3 CHMP1B COL25A1 DENND5A EPM2AIP1 FMNL2 FUNDC1 GBP3 GYS1 HORMAD1 HPN HSBP1 ICOS IGDCC3 LITAFD MYRIP NUPR1 OR4A5 P4HB PDHX PIP4K2C POLA2 PRLR SCG2 SLC25A23 SLC39A2 SLCO1A2 SNX17 SPTLC3 SUN1 TESK2 TMBIM1 TMC1 TMEM70 TNFRSF14 TSSK1B VIRMA WWTR1 ZFR ZNF222 ZNF629 ZNF805

Column: mmc3.pdf-276-ASPHD1
Genes (51): ACSF2 AGBL1 AIFM2 ALDH3B1 ARMCX6 BPY2 CRYAA CYP2C18 DHX38 DNAJB5 FHIP2A FNBP4 FST G6PC1 GAL3ST1 GALNT7 GCAT GSN HYOU1 KIAA1328 LAMA1 LSR MASTL MYO15A MYOCOS NRBP2 NUAK1 NYAP1 OR7C1 PANX1 PLEKHB1 PLEKHF2 POLL PPP1R14A RAB23 RCC2 RNF207 SPATA13 SPHK2 SPPL2B SPRR4 TAF1B TCAP TMC4 TMEM182 UBE2D4 UBN1 VPS33A WDR27 ZDHHC23 ZFYVE16

Column: mmc3.pdf-277-TERF1
Genes (51): ABCB10 ADIPOR1 ALG2 AQP4 ARHGEF17 BEND3 BEND7 BLOC1S4 CARF CDH11 CLEC5A CNOT1 CYCS DLK1 DNAH2 ELOVL1 FGD4 GALK2 GZMK IL4I1 KRT76 LRCOL1 LTBP1 MACF1 MKRN2 MORF4L1 NDUFAF1 NPTX1 NRAS OR4L1 POLR3C PPP1R16A PSMA2 RASL11A RER1 SARDH SDF4 SLC38A11 SLC39A4 SPARC SPMIP3 SSRP1 STAT2 TAF7 TET1 TEX47 TNNI2 TSSK4 WDR37 WDR77 ZKSCAN4

Column: mmc3.pdf-278-EGLN2
Genes (51): ACTR8 AIM2 ANKRD49 ARF6 BAHD1 C1RL CANT1 CBLN1 CCDC179 CCSER2 CD300E CDKL1 CHRNG CHST3 DNM1L DOCK6 DRC8 DYSF EGFL7 EXOSC9 FAM227B GAS2L1 GIMAP1 HCN4 HOXB8 LASP1 LCMT1 LENG1 LNX1 MAP3K7CL MRPS16 MUC12 PARP6 PELP1 PEX2 PSME3 PTPN1 SERF2 SH2D3A SMARCD3 SP9 STAB2 STON2 SYNCRIP TMEM198 TSPAN13 TSTD1 ZBTB35 ZNF285 ZNF492 ZWINT

Column: mmc3.pdf-279-RIOX2
Genes (51): AK5 ARHGAP8 C3orf22 CCDC167 COQ7 CSRP2 DAAM2 DDX42 DEFB123 DFFA DMRTC2 DNM3 DOCK7 EFEMP2 ERAL1 FER1L6 FIGNL2 GNPAT H4C7 HNF4G HOXA6 HOXC6 KLF4 KLHL9 LHFPL2 MET METTL13 MTIF3 NFU1 OR52L1 PIK3CG PNMA8B PRH2 PRKAG1 RBMS3 RFC2 RILPL2 RPS16 SCO2 STIP1 TARBP1 TBX10 THEM5 TIMM8A TNIK TRIM49B TSPY1 TULP2 UNK WDR1 WLS

Column: mmc3.pdf-280-CEP164
Genes (51): ABCA7 APOBEC3A_B ATF5 ATP6V0A1 BARHL1 CFI CMTM6 CTAG1B CTDSP2 E2F1 EBNA1BP2 EMSY ERF F11R FRMD4B GIPR GLS HAUS6 HILPDA HYLS1 IFNB1 IL13RA1 JKAMP KAT2B KRT72 LITAF MBLAC2 OR4F17 OR6C75 OSBPL9 PHF11 PLEKHB2 PRRG2 PTPRQ RGS1 RHOV ROBO2 RPAIN RPL12 S100PBP SIRT1 SLC2A9 SLC6A12 SMIM28 SPATA19 SURF4 TRIM39 TXNDC11 URB1 WWP2 ZNF449

Column: mmc3.pdf-281-CCR7
Genes (51): ARID4A ASXL1 CD1C CLEC16A CMIP COX18 CPNE2 CYP2W1 DEFB130A DHDDS DYNC1LI1 ERI1 FBXO32 FKBP3 GAS2L3 GSTM3 H4C6 IFNA14 IRS1 ITGA3 ITGA6 KIAA1671 KRTAP25-1 KYAT3 LHCGR MAN2A1 MGAT1 MIS12 MKNK1 NKAIN2 NKX2-5 OR52D1 PDE3B PIGL POLR1A PPP4R1 PTH2R SAMD10 SLC19A1 SLC25A37 SLC33A2 SPATA31A5 STEAP3 TLR4 TMEM217 TMEM240 TMEM268 TMEM92 TUBA1C YOD1 ZDHHC24

Column: mmc3.pdf-282-CDK5RAP2
Genes (43): ADNP ANXA9 APPL1 BCL3 BTRC CAPNS1 CCDC47 CCT7 CEP63 CFAP69 CLEC18A DTX1 DUXA EHD2 GAST GGTA1 GPATCH2 INO80E IQCK ITIH1 KRAS KREMEN1 LIMK1 METAP1 MGME1 NCR2 NR1H3 NR2F1 PALMD PHACTR3 PKMYT1 PLPP1 PRAMEF10 RNF111 RPL39 RPS12 SPATA24 TECRL TRAPPC8 TRNP1 TSFM ZNF579 ZNF92
